Paper: PMC10899210 (part 24 of 25)
Source: Rummagene, which extracts columns of genes from supplementary tables. Genes are given as human symbols even where the study used another organism, and not in the table's order.

Column: 41537_2024_439_MOESM2_ESM.xlsx-Supplementary_Data_File_S8-Unnamed_2212
Genes (22): ADCY6, ADGRB3, AFDN, BCL11A, DVL1, EMC4, FGF11, FKBP10, GABRA5, GNG12, GPER1, KDM5D, KYAT3, LARGE1, OBSCN, OPRL1, RGS5, ROBO1, SH3PXD2B, SMARCA1, STK39, TRIM46

Column: 41537_2024_439_MOESM2_ESM.xlsx-Supplementary_Data_File_S8-Unnamed_2213
Genes (26): CCDC28B, CDR2L, DUSP26, FAM149A, FAM217B, GATM, HAS3, HOGA1, IGFBP4, IL27, KCNB1, KLHL13, LAMTOR4, LIMD2, MARK1, NSMCE3, PARD3, RSRP1, SC5D, SCAF11, SLC3A1, SMAD9, SUGCT, SYCE1, THBS2, TMEM258

Column: 41537_2024_439_MOESM2_ESM.xlsx-Supplementary_Data_File_S8-Unnamed_2214
Genes (21): APOLD1, COX14, ECPAS, EZR, NDC1, NUDT21, PAXX, SERTAD4, SGCE, SHD, SLC29A2, SREK1, STAC2, TCTN1, TEPSIN, TMEM125, TSPAN6, VPS37D, VWA1, ZBED8, ZNF304

Column: 41537_2024_439_MOESM2_ESM.xlsx-Supplementary_Data_File_S8-Unnamed_2215
Genes (22): ADAMTS1, CBS, CPXM1, DESI1, FKBP10, FN1, INIP, MTFR1L, NALCN, NUSAP1, PIERCE1, PPP1R14C, PRR19, RWDD3, SRPK1, TMEFF1, TMEM38A, TMIE, TRAF4, UBTD2, UGDH, UGGT1

Column: 41537_2024_439_MOESM2_ESM.xlsx-Supplementary_Data_File_S8-Unnamed_2217
Genes (22): ADRA2A, ASPM, CCNI2, ERG28, FAM234B, HPF1, HSPA4L, LARGE1, MACO1, NDUFA13, NECTIN2, NKX2-5, OLFM3, PRUNE1, PTPRF, RIN1, TCF20, TMA7, TMEM184C, TOX, TRDN, UAP1L1

Column: 41537_2024_439_MOESM2_ESM.xlsx-Supplementary_Data_File_S8-Unnamed_2219
Genes (20): ALYREF, ASIC2, CDH4, CDK3, COL26A1, EIF2S3B, FIBIN, HEY2, HOMER3, KLHDC8A, LEF1, MAPK11, OGN, PCDHB4, PLPPR5, SAMD10, SGF29, SLF2, TRO, WASHC3

Column: 41537_2024_439_MOESM2_ESM.xlsx-Supplementary_Data_File_S8-Unnamed_2220
Genes (22): CACNA1I, CARMIL3, CHDH, COL9A1, COX14, CYSTM1, DMAC2, GGT5, HOMER1, IER5, LRRC20, NAXD, RETSAT, RILPL2, RLBP1, ROBO4, SCUBE1, SGF29, SHC2, TMEM119, TRIM39-RPP21, UTP4

Column: 41537_2024_439_MOESM2_ESM.xlsx-Supplementary_Data_File_S8-Unnamed_2221
Genes (23): CBX2, CDCA3, CDO1, CLDN11, DISP2, FAM217B, FBXO32, FN1, GSTM3, MEX3B, OSBPL11, PCGF2, PNMA8B, RBP1, SEC31B, SIRT7, SLC1A1, SLC8A1, SMPD3, SRI, UBALD1, USP2, ZBTB41

Column: 41537_2024_439_MOESM2_ESM.xlsx-Supplementary_Data_File_S8-Unnamed_2223
Genes (24): ACACA, AKAIN1, ALDH1A1, ARC, ARID4B, CACNA2D1, CBX2, ELOVL2, EPCAM, EPHB6, FAM161B, FUT5, KIAA1549, LRRN1, MCF2L, MRPL57, NELFE, NIPAL2, PAM, RFLNB, SC5D, SERPINE2, TGFB1, TTLL1

Column: 41537_2024_439_MOESM2_ESM.xlsx-Supplementary_Data_File_S8-Unnamed_2224
Genes (21): ACKR3, AMER2, C15orf61, CAPS, EFCAB14, ERG28, FEN1, FLI1, HNRNPCL1, LAMA5, MAL2, NAE1, SLC71A1, SP140, TLCD5, TMEM240, TMEM94, WAPL, WBP1L, ZFP1, ZNF776

Column: 41537_2024_439_MOESM2_ESM.xlsx-Supplementary_Data_File_S8-Unnamed_2226
Genes (20): C17orf58, CTSL, CUL4B, CUL9, ELOVL4, ENOX1, FAM43B, FLT3, GPER1, LEF1, LIG4, MPC2, MRO, MT1G, NKRF, NOP9, RASL11B, SRGAP2B, SUSD6, USP9X

Column: 41537_2024_439_MOESM2_ESM.xlsx-Supplementary_Data_File_S8-Unnamed_2231
Genes (18): ADGRB3, ATP6V1C2, DHX16, NDC1, NPAS1, OSER1, POLA2, REEP1, RGS4, SAMD10, SC5D, SLC71A1, SMURF2, SOWAHA, TCEAL9, TPI1, TRPM2, UBALD2

Column: 41537_2024_439_MOESM2_ESM.xlsx-Supplementary_Data_File_S8-Unnamed_2234
Genes (22): AMER2, ASCL3, BACE2, CTTNBP2NL, DEPDC1B, ECPAS, GALNT14, GCN1, GON7, MET, PIK3R3, SELENOP, SPINDOC, SRGAP2, TRIM39-RPP21, TYSND1, VANGL2, VPS37D, WBP1L, ZACN, ZFR2, ZNF334

Column: 41537_2024_439_MOESM2_ESM.xlsx-Supplementary_Data_File_S8-Unnamed_2237
Genes (23): ABRACL, ASRGL1, ATP5MF-PTCD1, BEND6, CACNB1, CCDC85B, DMAC1, EEIG2, ERP44, FN1, IDNK, JADE1, KIF4A, MMP28, PCBD2, PCNX4, RTL5, SUSD4, TDRP, TEKTIP1, UBALD1, WASHC5, ZBTB47

Column: 41537_2024_439_MOESM2_ESM.xlsx-Supplementary_Data_File_S8-Unnamed_2239
Genes (18): ARMC5, CARNMT1, CIB2, COPRS, CPEB3, CTSL, FIMP1, ITGA8, KMT2E, LRIG1, NID1, NSD3, OLFML3, S100A16, SMN1, SYT3, TEX38, ZFR2

Column: 41537_2024_439_MOESM2_ESM.xlsx-Supplementary_Data_File_S8-Unnamed_2241
Genes (20): BTNL9, CENPM, CHRDL1, CORO2A, DESI1, DESI2, ELOVL4, FABP6, HJURP, KIF26A, KPTN, LAMP5, MAP1LC3B, RMC1, SERPINA1, SNRPD1, TMEM248, TMEM254, TMEM38A, UTP11

Column: 41537_2024_439_MOESM2_ESM.xlsx-Supplementary_Data_File_S8-Unnamed_2243
Genes (24): ARHGEF6, ATRAID, CACNA2D2, CFAP97, CIBAR1, CSNK2A2, CYBA, DTD2, EMC6, GATM, GLTPD2, KLHDC8A, MFAP3L, MOG, OPRL1, PDE1A, PINK1, PNMT, PRUNE1, SYBU, TSR3, TTC9, VCPKMT, ZC2HC1A

Column: 41537_2024_439_MOESM2_ESM.xlsx-Supplementary_Data_File_S8-Unnamed_2245
Genes (21): CACNA1H, CACNA2D2, DCAF1, ECPAS, ELOA, FAM110B, FGFR3, FHL3, GEMIN4, GSE1, KANSL1, MAP3K9, MIF4GD, NELFCD, PNMA8B, RTL5, SPATA13, SREK1, TMEM248, TRAF4, ZACN

Column: 41537_2024_439_MOESM2_ESM.xlsx-Supplementary_Data_File_S8-Unnamed_2247
Genes (21): ADGRB3, ASRGL1, BRD3OS, CAMSAP3, CCDC88A, CD276, CKAP2L, CTTNBP2, CYP2E1, DESI1, DMAC1, MAGI1, MEX3A, MYPOP, NRG3, PTGR2, SARNP, SOX5, SPON2, TBC1D10A, WDR77

Column: 41537_2024_439_MOESM2_ESM.xlsx-Supplementary_Data_File_S8-Unnamed_2251
Genes (19): ANTXR1, BAMBI, CIB2, FAT1, GNAL, IL3RA, KCNG1, LPL, MUC2, MXD1, NXPH3, PNPLA7, POLR3F, SHC2, SLA, SMC1A, SPANXC, TOP3B, URI1

Column: 41537_2024_439_MOESM2_ESM.xlsx-Supplementary_Data_File_S8-Unnamed_2253
Genes (19): ACTA2, ADCK1, ARHGEF25, COL4A1, CYP27A1, DLG3, F2RL3, GALNT15, MOB1A, NDUFAF8, SLCO1A2, SNAPC3, TMEM258, TMEM41B, TMEM54, TMEM94, TPT1, TRIM39-RPP21, TUBB6

Column: 41537_2024_439_MOESM2_ESM.xlsx-Supplementary_Data_File_S8-Unnamed_2254
Genes (20): ATF5, C1QTNF5, CIPC, CISD3, CMTM7, CXCR4, DNAJC18, EPB41L3, FGFR3, GALNT12, IL17RE, JAKMIP2, LRRC20, MCAM, NKAPD1, PLXNA2, SLA, TOX, TRIM67, UBALD1

Column: 41537_2024_439_MOESM2_ESM.xlsx-Supplementary_Data_File_S8-Unnamed_2256
Genes (19): CAPZA2, CIPC, DECR2, DLG3, EPB41, FABP3, GABRA2, HRCT1, KIAA1549L, MALSU1, NCF4, NDUFAF8, PCNT, RASL10B, SC5D, TEAD2, TSPOAP1, UBTD2, WSCD2

Column: 41537_2024_439_MOESM2_ESM.xlsx-Supplementary_Data_File_S8-Unnamed_2257
Genes (21): ANXA7, ARHGEF10, CFAP36, COL4A1, DPF3, EPS8, FIMP1, HLA-DQB1, HNRNPA0, KYAT3, LRCH2, LYRM9, MFSD2A, MMP15, NID1, PIK3R3, RETREG3, RNF115, RTRAF, SELENOP, SGSM1

Column: 41537_2024_439_MOESM2_ESM.xlsx-Supplementary_Data_File_S8-Unnamed_2258
Genes (23): ADGRA3, AGO1, ASIC2, CBX2, CHIC1, CISD3, COX20, EFNB2, EMC4, FBXO45, FERMT2, H4C6, IZUMO4, LARGE1, MTCL2, NELFE, PCDHAC1, PSEN2, SC5D, TLE2, TMEM258, UBALD1, ZFP90

Column: 41537_2024_439_MOESM2_ESM.xlsx-Supplementary_Data_File_S8-Unnamed_2260
Genes (21): ADGRB3, ARL4D, CDH5, COP1, CRABP2, FGFR3, ITSN1, MRPL57, NRXN1, P2RY12, PTPRF, S100A16, SAMD4A, SC5D, SLC16A2, STK32B, STXBP5L, TIMM50, TMEM98, TUFT1, ZACN

Column: 41537_2024_439_MOESM2_ESM.xlsx-Supplementary_Data_File_S8-Unnamed_2261
Genes (20): ABI3, ACTN2, CIB4, COA7, DNAJB5, DRC4, EFCAB14, ENTREP2, HNRNPU, IDNK, IL2RA, LRP8, LRRD1, OXLD1, PLA2G4C, SLC3A1, SRGAP2, URI1, VANGL2, ZNF446

Column: 41537_2024_439_MOESM2_ESM.xlsx-Supplementary_Data_File_S8-Unnamed_2262
Genes (23): BIN1, CAMSAP3, CDK14, CDO1, CSN3, CYSTM1, DUSP26, ENTREP1, GPR153, IGFBP4, INCENP, MUSTN1, NEURL1B, NR2F2, NUSAP1, PLAT, PYCR1, SLC68A1, SLC9B2, TIMM21, TMEM248, ZACN, ZNF783

Column: 41537_2024_439_MOESM2_ESM.xlsx-Supplementary_Data_File_S8-Unnamed_2263
Genes (23): AEN, ATP5F1E, BACH2, BICD1, CCN2, CSNK1A1L, DMAC2, GJB6, H2AC25, ISLR, MCRIP2, MFGE8, MRPL57, PLPP3, RIPOR2, RNF175, SEMA6C, SPIRE2, SPTBN1, SRGAP1, TMA7, ZNF334, ZNF704

Column: 41537_2024_439_MOESM2_ESM.xlsx-Supplementary_Data_File_S8-Unnamed_2264
Genes (20): ADGRB3, CCNI2, CRYAB, CYP4V2, DMAC1, EPHA7, ETNPPL, GARNL3, GGH, GMPPA, HJURP, IGFBP4, INAFM1, KCND1, LAMB1, MEX3A, RNF115, SAMTOR, TCIM, TTK

Column: 41537_2024_439_MOESM2_ESM.xlsx-Supplementary_Data_File_S8-Unnamed_2265
Genes (19): ABRACL, ATP5F1E, ATP6V1C2, BACH2, BLOC1S6, CLMP, EPB41L1, FAM219B, KCNA1, KCNJ2, MACROH2A1, P2RX6, POU3F2, RETREG3, STARD9, STN1, STRIP1, TCF20, TLCD1

Column: 41537_2024_439_MOESM2_ESM.xlsx-Supplementary_Data_File_S8-Unnamed_2266
Genes (22): AP5M1, EGLN1, EMC4, FRMPD4, GATM, GJB6, GPRASP3, GSTM3, IFIT2, IGF1R, KMT2E, MED4, NELFE, OSER1, PYCR3, SLC29A4, SORBS2, SPON1, SPTB, SYNJ2BP, SZRD1, VPS9D1

Column: 41537_2024_439_MOESM2_ESM.xlsx-Supplementary_Data_File_S8-Unnamed_2267
Genes (19): ADGRG1, AGO1, CDON, DESI1, EMC6, FANCA, KIAA0319, KIAA1549L, MACO1, MRM3, NLGN4X, NR2F2, NUP205, PRPS2, RTRAF, SRGAP2, STMP1, TMEM263, TTC7A

Column: 41537_2024_439_MOESM2_ESM.xlsx-Supplementary_Data_File_S8-Unnamed_2269
Genes (23): ADAM22, BLOC1S6, C1orf116, CACNG2, CISD3, DUSP26, ERG28, GPLD1, IL6R, KIAA1549L, KYAT1, MACO1, MAPK10, MIMS2, MYH7B, MYRF, NUF2, PABPC3, PTH1R, SERPINE2, STRIP1, TMEM170B, WAPL

Column: 41537_2024_439_MOESM2_ESM.xlsx-Supplementary_Data_File_S8-Unnamed_2271
Genes (21): AMOTL2, ART3, COLGALT1, EMC4, FAM13C, FAM234B, FARP1, KLHL26, LRRD1, MAN1C1, MSANTD3, NKX6-1, ODF1, PLEK, PLXNA1, RAMP2, SERPINA4, SERTAD4, SLC71A1, SNAPC3, ZNF532

Column: 41537_2024_439_MOESM2_ESM.xlsx-Supplementary_Data_File_S8-Unnamed_2272
Genes (20): APOLD1, ATG16L1, ATRAID, AVIL, CACNB1, CDK14, CELSR1, FNDC4, ITGB5, KLK6, MTFR1L, ODF2, PAXX, PIK3R3, PPP4R3B, PYCR1, SLC18A2, SLITRK1, SRD5A1, TTLL1

Column: 41537_2024_439_MOESM2_ESM.xlsx-Supplementary_Data_File_S8-Unnamed_2274
Genes (20): ACACA, ALDH1A1, ASRGL1, CA7, CEP55, COL4A2, DIXDC1, DTX1, ELOC, EPAS1, GSTM3, IGFLR1, ITLN1, LYRM9, MAPK12, RBP1, SLC71A1, SRGAP2, UBN2, ZBTB47

Column: 41537_2024_439_MOESM2_ESM.xlsx-Supplementary_Data_File_S8-Unnamed_2276
Genes (18): AMOTL2, ASAP2, ASAP3, BUB1B, DAB1, DESI1, MAPK11, OBSCN, PBDC1, PIANP, PPM1L, PRAG1, RSU1, SLC52A2, SPINDOC, TMEM121, TMEM150A, VSTM4

Column: 41537_2024_439_MOESM2_ESM.xlsx-Supplementary_Data_File_S8-Unnamed_2279
Genes (18): CDK1, CIPC, CNR1, ELOA, EMC6, FBXL7, GALNT16, GNG12, IGSF21, LAMTOR4, LHFPL6, MRPL58, NELFE, NSD3, PLA1A, SETD2, SZRD1, TPGS1

Column: 41537_2024_439_MOESM2_ESM.xlsx-Supplementary_Data_File_S8-Unnamed_2280
Genes (21): ADGRB3, CDH11, CDK3, FRZB, GRK2, HPF1, KLHDC8A, LMAN2L, LRRC4, MPC2, NDUFAF8, NOL4L, NRP1, PLXNC1, PPP1R14C, PRPF40B, SHD, SINHCAF, SLC29A4, SOX4, TM4SF18

Column: 41537_2024_439_MOESM2_ESM.xlsx-Supplementary_Data_File_S8-Unnamed_2281
Genes (19): ALDH1A1, ASAP2, BORCS6, CACNB2, CAMSAP3, CMTM4, CSRP2, CXADR, CYB5A, DCAF1, DPYSL3, GPAT4, KCNK4, KIAA1549L, PEBP4, PLPP2, PMS2, SLC16A2, TK1

Column: 41537_2024_439_MOESM2_ESM.xlsx-Supplementary_Data_File_S8-Unnamed_2282
Genes (20): AMY2B, COL4A2, CYP1A1, DDN, DESI1, DLG3, ELP5, FAAP100, GAS1, GJB6, IGFBP4, KBTBD6, MEX3A, NCAPH, RNF144B, SLCO1A2, SLF2, SRD5A1, TTC9, ZBTB47

Column: 41537_2024_439_MOESM2_ESM.xlsx-Supplementary_Data_File_S8-Unnamed_2284
Genes (18): A2M, ACAA2, BRI3BP, CDH24, COL4A2, COL6A1, ENTPD3, ERG28, GADD45A, GSTM3, HPF1, JADE1, MMP14, NPIPA5, PIEZO1, PLXNC1, PPP1R14C, PRXL2B

Column: 41537_2024_439_MOESM2_ESM.xlsx-Supplementary_Data_File_S8-Unnamed_2285
Genes (18): ADGRB3, ATP5F1E, CHEK1, COL4A2, EMC8, KIF11, KYAT3, LNP1, LRRC49, MRM2, MYT1, PIANP, RFX4, RGMB, RTRAF, SASH1, SMPD3, TSPYL5

Column: 41537_2024_439_MOESM2_ESM.xlsx-Supplementary_Data_File_S8-Unnamed_2287
Genes (19): ABCG2, FKBP1C, HPS3, IGFBP4, KIAA1549L, MACO1, MANSC1, MAP4, MPC2, PDPN, PPL, RTRAF, SMPD3, SPTA1, TIMM21, UBALD1, UBALD2, VPS50, YY1

Column: 41537_2024_439_MOESM2_ESM.xlsx-Supplementary_Data_File_S8-Unnamed_2288
Genes (18): ADGRV1, ADRA2C, BRINP2, CABP1, CACNA2D1, ESS2, FOXM1, GKAP1, KIAA1549L, LRRC3B, MICU3, NR0B1, OR10K1, PAK5, RGS20, SHC2, TIMM21, TMA7

Column: 41537_2024_439_MOESM2_ESM.xlsx-Supplementary_Data_File_S8-Unnamed_2289
Genes (19): ADGRL2, ASIC1, ASRGL1, BACH2, CCNI2, CFAP36, HSPD1, LYPLAL1, MPST, NYAP1, PGAM2, PODXL, RHOXF2, SELENOS, SINHCAF, TAGLN, TIMM29, TRAF3, TWIST2

Column: 41537_2024_439_MOESM2_ESM.xlsx-Supplementary_Data_File_S8-Unnamed_2292
Genes (20): ASRGL1, ATP5MC3, CDC27, DEGS2, DTD2, DYRK1B, ELOC, FAM234B, GJA1, INPP5J, MACO1, MAL, PAPLN, PIERCE1, PTPRF, RBP4, SCARA3, SEMA3F, SOX2, STRIP1

Column: 41537_2024_439_MOESM2_ESM.xlsx-Supplementary_Data_File_S8-Unnamed_2294
Genes (20): ADRB2, ARFGEF3, ASRGL1, AURKB, C17orf58, CACHD1, CFAP36, CIPC, CYBA, DESI1, FERRY3, MYBPC1, NUDT1, POU2F1, PTGFRN, REX1BD, SCARA3, SLC15A2, SLC60A1, VSX1

Column: 41537_2024_439_MOESM2_ESM.xlsx-Supplementary_Data_File_S8-Unnamed_2299
Genes (21): ABHD17C, ASRGL1, CIBAR1, DLG3, ELOVL4, EMC4, FNDC5, FRRS1L, G0S2, LAMTOR4, NAXD, NIM1K, PLXNA1, PYCR1, RASA3, SLC29A4, SUCO, SUGT1, SYNCRIP, TCEAL9, TGM2

Column: 41537_2024_439_MOESM2_ESM.xlsx-Supplementary_Data_File_S8-Unnamed_2300
Genes (21): AFF3, BRINP1, DCAF1, ELOVL4, EML1, GALNT17, GPLD1, IGF1R, MTM1, MYORG, NINL, NOTCH3, PPP4R3B, PYCR1, RBP1, ROBO3, SELENOP, SRGAP2, TRIM36, ZACN, ZDHHC17

Column: 41537_2024_439_MOESM2_ESM.xlsx-Supplementary_Data_File_S8-Unnamed_2302
Genes (25): ABHD17C, AMER2, APOLD1, ARPC4, CBX2, CDK20, CIPC, CNOT9, CSRP2, ECPAS, EPHX4, GABRB3, GPD1, MRGBP, PLS3, PTPN13, RPL7A, SLITRK6, SPNS2, TMEM240, TRAF4, TRIM39, TSPOAP1, UTP4, ZNF248

Column: 41537_2024_439_MOESM2_ESM.xlsx-Supplementary_Data_File_S8-Unnamed_2303
Genes (23): ATRAID, B4GALT6, BRMS1L, BTBD8, CFAP97, CLEC2B, CNPY4, COL6A1, DLG3, DNAJB5, EDNRB, GID8, IGFBP5, ITGB6, MACO1, MAG, MED8, MINDY2, PARM1, PLPBP, RBP4, TRIM39-RPP21, ZBTB47

Column: 41537_2024_439_MOESM2_ESM.xlsx-Supplementary_Data_File_S8-Unnamed_2306
Genes (18): ATXN7L2, BBS7, DAG1, EVC, FZD7, GCN1, GLCCI1, KLF12, KRT8, KXD1, LPL, PTPA, PTPN13, SGO2, SLC29A4, SOX9, SQLE, ZACN

Column: 41537_2024_439_MOESM2_ESM.xlsx-Supplementary_Data_File_S8-Unnamed_2309
Genes (18): AMOTL1, CDC42, CENPW, CYRIA, DMAC2, DOCK4, EML1, FAM219B, NOP9, NR2F2, PLCD3, PLXNA1, PSMB10, RNF207, S100A6, SEMA4G, SMARCA1, STX11

Column: 41537_2024_439_MOESM2_ESM.xlsx-Supplementary_Data_File_S8-Unnamed_2310
Genes (20): ADGRB3, BRINP2, COA7, DENND2A, DMAC2, EGFR, ERG28, GNAZ, KCNK12, PORCN, PSMB9, RETREG3, RNF115, SAC3D1, SHC2, SLC60A1, SLC71A1, SMIM15, TCF20, TMEM240

Column: 41537_2024_439_MOESM2_ESM.xlsx-Supplementary_Data_File_S8-Unnamed_2312
Genes (19): CACFD1, CALHM6, CDK14, DARS1, DCAF1, EGLN1, EPOR, HACD2, KIF4A, LMAN2L, LRFN5, MAGOHB, MAPK12, MGME1, NDUFAF7, OSER1, SLC16A9, STRIP1, UBALD1

Column: 41537_2024_439_MOESM2_ESM.xlsx-Supplementary_Data_File_S8-Unnamed_2316
Genes (20): APBA1, ASPM, ATRAID, BACH2, COX14, DESI1, DGLUCY, DRAXIN, FAM234B, FCHSD1, IGF2, KCTD8, MT1F, MYSM1, NAPEPLD, NSMCE3, PRUNE1, RBP1, TAGLN, TEAD2

Column: 41537_2024_439_MOESM2_ESM.xlsx-Supplementary_Data_File_S8-Unnamed_2317
Genes (20): ARHGEF25, CCDC152, CDK19, DMRT1, DRC5, DUSP14, EHMT2, FOS, GRM3, HFE, MASP2, MPC2, NELFE, SRGAP2, SSTR2, TLCD3B, TTLL1, UTP4, ZBTB47, ZNF704

Column: 41537_2024_439_MOESM2_ESM.xlsx-Supplementary_Data_File_S8-Unnamed_2318
Genes (20): B4GALT1, CA4, COL4A1, DNAJB5, LPL, NSD2, PAM, PCNT, PDZRN3, PHKA1, PLXNA1, SACK1D, SAMTOR, SPDYA, TK1, TMA7, TMEM230, TSPAN11, UBALD1, ZNF775

Column: 41537_2024_439_MOESM2_ESM.xlsx-Supplementary_Data_File_S8-Unnamed_2322
Genes (19): CD74, COL4A2, GALNT14, INTS14, KLK7, KYAT3, MASP2, MRPL57, NECTIN1, RMP64, SLC16A2, SMIM15, STX8, SYNE3, TESPA1, TIMM29, TRPM2, XYLT1, ZNF704

Column: 41537_2024_439_MOESM2_ESM.xlsx-Supplementary_Data_File_S8-Unnamed_2323
Genes (19): ATP5F1E, CEP164, CISD3, DRAXIN, KRT19, LIMD2, MGAT4A, NELFE, NSMCE3, PCDHAC1, PCGF1, RAMP2, SEMA5A, SERPINE2, SNAP29, TEX29, TMEM258, TRMT10B, UBTD2

Column: 41537_2024_439_MOESM2_ESM.xlsx-Supplementary_Data_File_S8-Unnamed_2326
Genes (19): ABTB2, ADGRB3, ADGRL2, ARHGAP4, C3orf70, COL4A1, DCAF1, GPATCH8, MACO1, PDCD2L, PODXL, RAB11A, RASL12, RETREG1, SUCO, TAS2R7, URI1, WDR19, WDR54

Column: 41537_2024_439_MOESM2_ESM.xlsx-Supplementary_Data_File_S8-Unnamed_2327
Genes (19): AADAT, AMOTL2, CAMSAP3, ELOVL4, EPHB2, FLT4, KRT18, LRCH2, MT1F, MTUS1, NECTIN1, NOL4, PCDHAC1, PTP4A3, RND3, SNX32, TCF20, TMEM131L, USP39

Column: 41537_2024_439_MOESM2_ESM.xlsx-Supplementary_Data_File_S8-Unnamed_2330
Genes (18): ADGRB2, ASTN1, BACH2, CISD3, DDAH2, FRRS1L, GLCCI1, ITGA1, KRT5, MACO1, NSMCE3, P3H3, PRR12, PYCR3, RAB36, RRM2, STXBP6, TIMM21

Column: 41537_2024_439_MOESM2_ESM.xlsx-Supplementary_Data_File_S8-Unnamed_2334
Genes (22): ASRGL1, ATRAID, C1S, CHIC1, ETNPPL, FOXH1, GID8, IFI27, IL17RD, KRT32, MACO1, MTUS1, RGMB, RIPOR1, SOX12, SPINT2, TRAF4, TSPAN6, UPK1B, UTP4, YWHAH, ZACN

Column: 41537_2024_439_MOESM2_ESM.xlsx-Supplementary_Data_File_S8-Unnamed_2335
Genes (21): ANGPTL4, ARL4D, CD209, CXADR, DLG3, DNAJB5, FBF1, FLT1, HPF1, KLHL13, MED28, MRPL58, NEGR1, PDE4B, RNF103-CHMP3, SCN8A, SFN, SLN, SMIM13, TLCD5, ZNF605

Column: 41537_2024_439_MOESM2_ESM.xlsx-Supplementary_Data_File_S8-Unnamed_2337
Genes (18): ACTN2, ADRA1B, ASGR1, CCDC152, CDH13, COL4A2, COQ8A, CREB1, EMC4, FIMP1, JAK3, NBEA, PLPP3, SIPA1L2, SRD5A1, TIMM29, TMEM248, TMEM47

Column: 41537_2024_439_MOESM2_ESM.xlsx-Supplementary_Data_File_S8-Unnamed_2340
Genes (20): CCDC85B, CDK14, CDX2, COQ8B, DHCR24, ENAH, GAL3ST1, IL16, MCRIP2, NEK2, OLFM3, PAXX, PDCD2L, SFT2D2, SPDYA, SPINDOC, TMEM47, TOGARAM1, TOX, ZACN

Column: 41537_2024_439_MOESM2_ESM.xlsx-Supplementary_Data_File_S8-Unnamed_2343
Genes (18): BEND5, CKAP2L, EIF4ENIF1, EML5, MFAP2, PGAP4, PRXL2B, PSMC3, RAB29, RPL39L, SFRP1, SGF29, SLC4A3, SPC25, TCERG1L, TMEM256, TMEM98, UTP4

Column: 41537_2024_439_MOESM2_ESM.xlsx-Supplementary_Data_File_S8-Unnamed_2348
Genes (19): AFDN, AGO1, DGKA, ELOC, EMC7, GPATCH8, H2AC20, IKBKB, IL16, KITLG, KMT5B, MAL, MTCL3, NSD2, NUF2, PLPP1, PLXNA1, SAMTOR, TMEM258

Column: 41537_2024_439_MOESM2_ESM.xlsx-Supplementary_Data_File_S8-Unnamed_2349
Genes (21): AGO2, ATP5MF-PTCD1, C11orf96, CDH11, CENPH, GFPT2, HMCES, KRABD3, NR4A1, PGAM2, PLPPR5, PLXNA4, PRAG1, PRR19, PTGFRN, RAI14, RTRAF, SH2D3C, TMEM11, VCF1, WDR5

Column: 41537_2024_439_MOESM2_ESM.xlsx-Supplementary_Data_File_S8-Unnamed_2351
Genes (19): B3GALT2, C1orf115, CBS, CCDC9B, CIPC, COL4A1, DEPDC1B, FBXL2, FKBP4, FRRS1L, GALNT17, LRRC20, MPC2, MYO1C, NSD3, PNMA2, SRPRA, TMEM235, UTP4

Column: 41537_2024_439_MOESM2_ESM.xlsx-Supplementary_Data_File_S8-Unnamed_2358
Genes (19): ANXA2, APOBEC3C, C3orf70, CIMAP1B, FAAP100, GCA, GID8, GPRASP2, HNRNPLL, HNRNPU, OSER1, PGAP4, SELENOS, SLC4A3, SLC71A1, TCEAL9, TCTN1, TIMM29, UTP4

Column: 41537_2024_439_MOESM2_ESM.xlsx-Supplementary_Data_File_S8-Unnamed_2362
Genes (21): A2M, ADRA1B, CACNA2D1, CFAP36, COL1A1, DMAC2, FLRT2, GSTM3, LMNB1, MEIS2, MTERF3, RADX, RTL10, S100A1, SAP25, SLC18A2, SLC60A1, TLNRD1, UGDH, VPS37D, ZCCHC14

Column: 41537_2024_439_MOESM2_ESM.xlsx-Supplementary_Data_File_S8-Unnamed_2363
Genes (19): AMER2, ASAP3, CDC20, CORO1A, DIO2, F13A1, FBXO45, GCN1, HPN, LTB, MRPL57, NT5DC3, POC1A, POMGNT2, PTPRF, PTPRU, RND3, STUM, TRIM39-RPP21

Column: 41537_2024_439_MOESM2_ESM.xlsx-Supplementary_Data_File_S8-Unnamed_2364
Genes (19): ALOX5, BLOC1S6, BTN2A2, CCSAP, COL6A1, CRABP2, ELOC, ERG28, FAM161B, G6PD, JAKMIP2, KCNAB1, LRRC20, MTUS1, NR4A2, PTPA, SAMTOR, SYNC, SYNPO

Column: 41537_2024_439_MOESM2_ESM.xlsx-Supplementary_Data_File_S8-Unnamed_2365
Genes (19): APCS, CABLES2, CCT5, CDK3, CTTNBP2NL, CYBA, CYP4V2, FGFR3, JADE1, KYAT1, NR2F1, OR51B6, SEMA6C, SMDT1, TMEM94, TTC9, UNC13D, ZNF462, ZNHIT2

Column: 41537_2024_439_MOESM2_ESM.xlsx-Supplementary_Data_File_S8-Unnamed_2367
Genes (18): ASIC1, ATP5F1E, ATRAID, C15orf61, CACNA2D1, CCN1, CDO1, EMC6, FTH1, KLHL32, MVB12B, MXD1, NABP2, NCAPH, NRIP2, PSMB10, RADIL, SSTR1

Column: 41537_2024_439_MOESM2_ESM.xlsx-Supplementary_Data_File_S8-Unnamed_2368
Genes (20): ASS1, COPRS, COQ8A, DUSP5, EPHB2, GART, LYSMD4, MYCN, NEURL1B, PARM1, PCDHAC1, PSTPIP1, REC8, SLC29A4, SMARCA1, SYT17, TBATA, TCEAL9, TNR, TTLL1

Column: 41537_2024_439_MOESM2_ESM.xlsx-Supplementary_Data_File_S8-Unnamed_2369
Genes (20): C6orf47, CELSR1, COX20, DMAC2, GPR158, ICAM1, KLK7, MDN1, MUC1, NABP2, PLOD2, REC8, REX1BD, RGN, RTL10, SOX5, STMP1, TOP3A, URI1, USP17L5

Column: 41537_2024_439_MOESM2_ESM.xlsx-Supplementary_Data_File_S8-Unnamed_2371
Genes (18): AGFG2, AMOT, CDH11, CHD3, DMAC2, ELP5, GNAL, HELB, HNRNPU, HS3ST4, IL12B, MRPL45, PDE1B, RAI2, RNF103-CHMP3, TMEM248, TRNP1, XAF1

Column: 41537_2024_439_MOESM2_ESM.xlsx-Supplementary_Data_File_S8-Unnamed_2375
Genes (18): ADGRL2, APH1B, BLOC1S6, CFAP36, CWC25, ELOVL2, GAREM2, HNRNPC, NABP2, NES, PGAP4, PMS2, SCARA3, SLC25A34, TIMM21, TLNRD1, TRAF4, TUFT1

Column: 41537_2024_439_MOESM2_ESM.xlsx-Supplementary_Data_File_S8-Unnamed_2376
Genes (20): ADGRL3, BLOC1S6, C2orf72, CADM1, DMAC2, ELOC, EMP2, HGF, HILPDA, MVB12B, NCBP3, NELFE, POMGNT2, RPL39L, SMG5, SMPD3, TOX3, ZNF517, ZNF711, ZNF771

Column: 41537_2024_439_MOESM2_ESM.xlsx-Supplementary_Data_File_S8-Unnamed_2377
Genes (18): AARS1, ADGRB2, CADM1, CCSAP, CFHR5, CSDC2, CYTL1, DTD2, IL17RD, KIF2C, MAPK12, PLPP3, POMGNT2, RASGRP1, RNF175, SC5D, UTP4, ZNF600

Column: 41537_2024_439_MOESM2_ESM.xlsx-Supplementary_Data_File_S8-Unnamed_2378
Genes (20): ADGRB2, CDIP1, CRK, ENOSF1, ERO1B, FAM131C, GAGE12G, GTSE1, NECTIN1, NFE2L1, S100A1, SEMA6C, SLC25A27, SLC29A4, SLC35G2, TCEAL9, TMEM150C, TRNP1, TSPAN18, TUSC3

Column: 41537_2024_439_MOESM2_ESM.xlsx-Supplementary_Data_File_S8-Unnamed_2382
Genes (20): ACTA2, CMC2, CSF1R, EVC, FKBP1C, GJB6, GLMN, KAT5, KIFC1, LHFPL6, MIEF2, NABP2, NEURL1, NIFK, PNPLA7, PPP4R3A, PRKAR2B, PRR19, PTPA, SERPINE2

Column: 41537_2024_439_MOESM2_ESM.xlsx-Supplementary_Data_File_S8-Unnamed_2383
Genes (19): BCL11A, CACNA2D1, DOK7, ELOC, EPHB2, GATM, GJB6, GUCY1B1, PARD3, PPP1R9B, PSMB10, PTTG2, RHBDF1, RNF31, S100A1, SGTB, TAGLN, TCEAL9, WAPL

Column: 41537_2024_439_MOESM2_ESM.xlsx-Supplementary_Data_File_S8-Unnamed_2385
Genes (18): ACAT2, CIDEB, CXADR, GSTO1, LPCAT1, MGME1, MPDZ, MRPL45, PCGF1, PPP1R14C, PPP4R3A, ST6GALNAC4, SZRD1, TOX, TRNP1, VIPR1, ZDHHC21, ZNF704

Column: 41537_2024_439_MOESM2_ESM.xlsx-Supplementary_Data_File_S8-Unnamed_2386
Genes (18): ABRACL, BTBD8, CIPC, COL1A2, COL26A1, ELP5, FAM219B, HNRNPH3, IGFBP4, MTREX, NEURL1, NINL, OSER1, PRXL2B, SRPK3, TCF20, TMEM89, TRMT10C

Column: 41537_2024_439_MOESM2_ESM.xlsx-Supplementary_Data_File_S8-Unnamed_2387
Genes (19): BUB1B, CGNL1, CXADR, FABP5, FAXDC2, GATM, LRRC20, LRRN2, MRPL45, NDUFV2, PALD1, PALLD, PGAP4, PHB2, PLPP3, PRXL2B, ROBO1, S100A16, SLC16A2

Column: 41537_2024_439_MOESM2_ESM.xlsx-Supplementary_Data_File_S8-Unnamed_2388
Genes (19): ATP5MF-PTCD1, COL1A1, CTTNBP2NL, FAM241B, HMCES, HNRNPU, MYCN, PDCD5, PRELID3A, PRR19, RAF1, RIPOR1, SLC4A4, SMIM15, SOX9, SPTBN5, TRIM36, ZFYVE16, ZNF467

Column: 41537_2024_439_MOESM2_ESM.xlsx-Supplementary_Data_File_S8-Unnamed_2390
Genes (18): ATP6V1C2, ATRAID, COL4A2, COX14, DMAC2, DPP10, H2AC15, ITGA5, MFSD2A, NIM1K, NOP9, SHISA6, SLC3A1, SLC60A1, TRIM39-RPP21, WEE1, ZDBF2, ZDHHC13

Column: 41537_2024_439_MOESM2_ESM.xlsx-Supplementary_Data_File_S8-Unnamed_2394
Genes (19): ALDH1A1, C15orf61, COMP, EML1, ERG28, FAXC, FKBP10, FNDC4, GCN1, HPF1, LRRC49, NUDT1, SEMA5A, SHTN1, SKP2, SLC6A15, TMEM65, TSPOAP1, URI1

Column: 41537_2024_439_MOESM2_ESM.xlsx-Supplementary_Data_File_S8-Unnamed_2400
Genes (18): ARC, BRINP2, CIITA, FN1, HES1, MACO1, MRPL45, NELFE, PAXX, PLCD1, RETREG3, SELENOH, SERPINI1, SLC60A1, TFAP2E, TMEM121B, TMEM266, ZCCHC3

Column: 41537_2024_439_MOESM2_ESM.xlsx-Supplementary_Data_File_S8-Unnamed_2406
Genes (18): ATP5F1E, CACHD1, EBF1, EIF5AL1, FUT8, HSD17B10, IGLON5, KLF6, LRRC20, MELK, NR2F1, NXPH3, OR51F1, POU3F2, ROCK1, SOX5, TSPAN15, YAP1

Column: 41537_2024_439_MOESM2_ESM.xlsx-Supplementary_Data_File_S8-Unnamed_2413
Genes (19): AFF3, CADM1, CDCA3, CENPV, DMAC1, DRAP1, DUS2, ELP5, IGFBP2, LIN52, MAGEA1, NABP2, ORC2, PRXL2B, SEMA3B, SHISAL1, TCL1A, TRIM36, TRPC1

Column: 41537_2024_439_MOESM2_ESM.xlsx-Supplementary_Data_File_S8-Unnamed_2415
Genes (20): ABRACL, ADGRB3, ATP5MJ, CHGA, DMAC1, DMRT3, FBXO32, FNDC5, GDPD1, GTF2E1, IGFBP5, MELK, MPDZ, PCED1A, PGAP4, PPM1H, RTRAF, SAR1A, SPRR2E, ZNF445

Column: 41537_2024_439_MOESM2_ESM.xlsx-Supplementary_Data_File_S8-Unnamed_2420
Genes (18): ADGRA1, ALYREF, ARHGAP11A, ATP5F1E, CYBB, GTSE1, LHFPL6, LIAS, MRPL45, NECTIN2, PKMYT1, PPP4R3A, PTPRF, RAMP2, SLC25A53, SMIM29, STAT6, TRO

Column: 41537_2024_439_MOESM2_ESM.xlsx-Supplementary_Data_File_S8-Unnamed_2423
Genes (18): AMER2, CBX2, CHRDL1, COX20, DLGAP5, DZIP1, FAM43B, HPF1, KIF11, LCP1, LIG1, LRRC75B, MYCN, NOLC1, PTGFR, RPL39L, RTCB, ST3GAL2

Column: 41537_2024_439_MOESM2_ESM.xlsx-Supplementary_Data_File_S8-Unnamed_2426
Genes (17): ATP5F1B, BGN, CARMIL1, DRAXIN, EVC, FOXK1, KIAA1549, KIF4A, NAXE, PAK5, PBDC1, RHOXF2, SLC30A1, SLC60A1, TEAD1, TLCD5, UBE2T

Column: 41537_2024_439_MOESM2_ESM.xlsx-Supplementary_Data_File_S8-Unnamed_2441
Genes (17): AFDN, BCAM, EFEMP1, ELP5, EMC6, FUBP1, KANK1, LRRC20, NABP2, NAXE, PCLAF, PRXL2B, PYCR1, RAMP2, SLC60A1, SMIM29, TRPM1

Column: 41537_2024_439_MOESM2_ESM.xlsx-Supplementary_Data_File_S8-Unnamed_2451
Genes (17): AFF3, CACFD1, CAMSAP2, CENPF, COL6A1, CORO1A, DNAJB5, EEF1AKMT2, NELFCD, PCDHAC1, PLXDC1, RCN2, SPDYE1, TFR2, VCF1, ZACN, ZNF365

Column: 41537_2024_439_MOESM2_ESM.xlsx-Supplementary_Data_File_S8-Unnamed_2452
Genes (17): ALYREF, CPSF7, FAM219B, FGFR3, GATD1, GLUD2, HFE, MRPL45, POMGNT2, RHOXF2, SLC24A3, SLC6A9, SNX30, TMEM240, TSLP, ZDHHC14, ZMAT1

Column: 41537_2024_439_MOESM2_ESM.xlsx-Supplementary_Data_File_S8-Unnamed_2455
Genes (17): AMOTL1, DAGLA, DECR2, DMTN, GLUD2, ITPR3, MFGE8, MYCN, NBEA, PCGF2, POMGNT2, PRAG1, RASSF1, TCF19, TLCD5, TMEM98, TRNP1

Column: 41537_2024_439_MOESM2_ESM.xlsx-Supplementary_Data_File_S8-Unnamed_2456
Genes (17): AFDN, C1orf94, COPS9, DLG3, DRC5, KLF12, MRPL45, ORC6, PNMT, SPAST, SRD5A1, TCEAL9, TMEM256, TOMM40L, UBALD2, ZFP1, ZNF711

Column: 41537_2024_439_MOESM2_ESM.xlsx-Supplementary_Data_File_S8-Unnamed_2457
Genes (18): CADM1, CCDC88A, CCN1, CDH13, COX20, FBXL7, FXYD2, HBA1, KIAA1671, MYDGF, NRDC, RGL1, SCARA3, SEMA6D, SLC24A2, STARD9, TMEM248, ZMAT1

Column: 41537_2024_439_MOESM2_ESM.xlsx-Supplementary_Data_File_S8-Unnamed_2458
Genes (17): ARFGEF3, ATP5MC3, BTBD8, CFH, DPYSL5, ELP5, FAM222B, FBXO45, FZD3, GPR75-ASB3, HPF1, KNSTRN, MAP9, SCARA3, STK39, TLNRD1, ZNF441

Column: 41537_2024_439_MOESM2_ESM.xlsx-Supplementary_Data_File_S8-Unnamed_2466
Genes (19): ARHGAP29, CD276, EMC4, FHL3, KCNK2, KIFBP, MPST, MRPL45, NID1, PCGF2, PSMC6, SEMA3C, SERPINE2, SNTA1, SRGAP2, TCEAL9, TICRR, TUSC3, UHRF1

Column: 41537_2024_439_MOESM2_ESM.xlsx-Supplementary_Data_File_S8-Unnamed_2471
Genes (18): AREL1, CDCA3, CDO1, CORO1A, CSRP2, CYLD, NAXD, NEURL1, PCDHAC1, PGAP4, PLPP3, PTK6, PYM1, SLC71A1, STXBP5L, TMCO6, TRAF4, ZNF415

Column: 41537_2024_439_MOESM2_ESM.xlsx-Supplementary_Data_File_S8-Unnamed_2480
Genes (17): ASGR1, CCDC152, CD276, CSRNP3, CXADR, EPAS1, FAM219B, GUCY1B1, KIAA1549L, KLF12, LPAR1, MYEF2, MYO1F, PLCD1, PRXL2B, RHNO1, TCAF1

Column: 41537_2024_439_MOESM2_ESM.xlsx-Supplementary_Data_File_S8-Unnamed_2481
Genes (17): ADGRL2, ADGRV1, BRD3OS, CCNA1, CELSR3, CXADR, EMC7, FAM219B, FLRT2, NRDC, OSER1, PPHLN1, PRUNE1, SALL2, TMA7, TMEM47, ZNF333

Column: 41537_2024_439_MOESM2_ESM.xlsx-Supplementary_Data_File_S8-Unnamed_2482
Genes (16): C3AR1, COL4A2, CPSF6, EDNRB, EPHB6, KCNV1, KMT5C, MPLKIP, MTUS1, PDCD7, RAMP2, SIDT1, STMP1, TAGLN, VPS37D, ZNF529

Column: 41537_2024_439_MOESM2_ESM.xlsx-Supplementary_Data_File_S8-Unnamed_2490
Genes (16): AMOTL2, AP1S2, BUB1, CADM1, CBS, CGNL1, EBF4, KIAA0408, KIFBP, MACO1, MAP1LC3B2, MID1, PRDM10, STK39, TMOD2, TUG1

Column: 41537_2024_439_MOESM2_ESM.xlsx-Supplementary_Data_File_S8-Unnamed_2491
Genes (19): ARHGEF10, ATP5MF, BIRC5, BLOC1S6, COX20, CTNNB1, DRAXIN, FAM241B, FZD7, GLUL, KNOP1, LAMTOR4, LIX1, MT1HL1, NCAPH, PCGF2, PRXL2B, TIMP3, TRIM39

Column: 41537_2024_439_MOESM2_ESM.xlsx-Supplementary_Data_File_S8-Unnamed_2501
Genes (17): ABCG2, ACTA2, ANK1, BRD3OS, CASP12, CDK7, COL4A4, CRABP2, CRACD, IFITM10, IGFBP2, LIMCH1, MAP1LC3B2, PIK3R3, PPP1R14A, RTN4, SRGAP2B

Column: 41537_2024_439_MOESM2_ESM.xlsx-Supplementary_Data_File_S8-Unnamed_2506
Genes (17): BCL11A, C8orf58, CCDC33, CDS1, CORO1A, CXADR, DISP2, DRAXIN, DRC5, FAM241B, FHOD1, KIFBP, MCUB, MPLKIP, MTA1, SMIM13, SPC25

Column: 41537_2024_439_MOESM2_ESM.xlsx-Supplementary_Data_File_S8-Unnamed_2511
Genes (17): ALDH1A1, ASPHD2, BRD3OS, CDH13, CDKN1C, CISD3, GLCCI1, MRPL58, MXD3, NBEA, POMGNT2, PTGS2, S100A1, SARM1, TUSC3, VN1R1, ZBTB47

Column: 41537_2024_439_MOESM2_ESM.xlsx-Supplementary_Data_File_S8-Unnamed_2512
Genes (17): BAIAP2L2, CCDC184, DRC5, EGFR, EPAS1, HNF4A, KANSL1, MTCL3, NRDC, PTPRM, REX1BD, RTCB, SNX20, TMA7, TMEM237, WFDC1, ZNF600

Column: 41537_2024_439_MOESM2_ESM.xlsx-Supplementary_Data_File_S8-Unnamed_2517
Genes (18): ARL4C, ATP5MC3, CHRDL1, CNR1, ECPAS, ESS2, FGFR3, GLRA2, GTSE1, MYEF2, PCNX4, PTEN, RTCB, SOD3, TMEM240, TMEM94, TUSC3, UTP4

Column: 41537_2024_439_MOESM2_ESM.xlsx-Supplementary_Data_File_S8-Unnamed_2528
Genes (19): ALDH1A1, CFAP36, DACH1, ERG28, FAM216A, FOXH1, LRRD1, MARK1, NTN1, OR10G8, PRXL2B, PTTG2, TMEM94, TRIM2, VPS37D, WWOX, ZCCHC14, ZFYVE28, ZNF423

Column: 41537_2024_439_MOESM2_ESM.xlsx-Supplementary_Data_File_S8-Unnamed_2534
Genes (19): AFDN, BACH2, BGN, CFAP36, COX14, DOK4, FKBP1C, MDC1, MTCL3, NFIB, NTRK3, PAXX, PRELID3B, RAI14, RPS28, SSTR1, TMEM98, VPS37D, VWF

Column: 41537_2024_439_MOESM2_ESM.xlsx-Supplementary_Data_File_S8-Unnamed_2535
Genes (17): ADGRB1, AFF3, ATP5IF1, CDIP1, COPS6, COX14, FZD10, HEATR6, LAT, MAL2, RPS26, TIMP3, TMEM94, TSPAN9, UTP4, XDH, ZNF532
